Paper: PMC10213596 (part 2 of 4)
Gene lists read by software from the paper's tables and supplementary files (Rummagene). Names were converted to human gene symbols, whatever the organism studied; row order is not kept.

Column: 277_2023_5284_MOESM7_ESM.csv--rowname; 277_2023_5284_MOESM7_ESM.csv--geneId
Caption: shown in Fig. 2B. A total of 2,236 genes are differentially expressed, of which **1**  The upregulated and downregulated genes in PV compared to NBM. (CSV 686 kb)
Genes (1838): PGAM4 FAM168A UBE2I RPL4 ANLN BTBD6 GIMAP2 SIAE GPAT3 RPS8 RPL18 LSM3 TBCK ARID5A MAP3K14 F2RL3 ARHGEF12 PLP2 NCF1 ALG10B GIMAP6 MSRB2 UBXN7 RBPMS2 MAPK1IP1L COL9A2 ARHGAP24 CD38 PRPS1 LILRB1 TOMM22 H2BC21 CCR4 MTX3 RPL35 TLR6 ARF1 ZNF175 POLI VRK1 MAPK7 LGALS8 CFDP1 RPL6 DTWD1 HRH2 GABARAPL1 SCYL3 GPSM1 TLR9 NAB2 SNW1 CES1 AIRIM SACK1G SLC15A4 DKK1 NONO KIAA0040 HERC4 PPARD GRIN3A TRIM66 ADORA2A SACS TLE3 ABCC4 PPP4R2 ZNF445 DDHD1 CREM MMP9 TMEM164 C1QTNF12 ALDH1A3 ADO PTP4A1 DDX56 SEPTIN4 ALOX12 ANKRD22 ANP32B SLF2 ZDHHC14 YPEL2 IPO8 PAQR9 RAG1 CCL25 CLMB UBAP2 CRYBG2 MAOB ARPP21 DDX41 NEGR1 EGF DNAJB12 RAB6B TUBB1 POLR2L CXCL5 SH3TC1 GTSE1 MSRA RAB10 LY6G6F RPL36A-HNRNPH2 HIGD2A CLEC5A STON2 CARMIL1 SPATA2L H2BC5 AKAP19 DUSP7 P2RY12 TACC1 SF3B1 TMEM140 DDX21 CYP4F22 IFI27 CFH TCEAL3 RAB27B TGM2 KIF13A PSMG1 GYPC ARG1 UAP1 CLEC4E MOSPD2 C5AR1 IER3 ASPM RPL37A STS MPL DDX10 AMD1 AMER1 NEK2 DHRS9 MARCKSL1 ROM1 HLA-DPA1 RPL26 PDZD2 UBR4 TSPAN14 NGLY1 SOWAHD PRKAR1A APOL2 XKR7 SH3BP5 FARSB SLC7A5 GJB2 ME1 PSMC3 MAP1S ATP5ME TKTL1 VIM AIM2 KCTD21 RPS6 RYR1 PRUNE2 CENPH CCNB2 FAM50A RPS3A FXYD6 AGO2 TMX4 ADAM28 TREM1 CFB DGKA RNF19B PLA2G15 HIF1A SNRPD2 SLC31A2 SLA2 KCTD14 AVPI1 TCF7L1 HIVEP2 ASCL2 HM13 CC2D1B TMT1B EEF1D GPAT2 SEPTIN5 PARP11 RRP15 NCKAP1 INTS6L EEIG2 DBT GNA15 TFAM RGP1 LTBP1 DNHD1 TOMM40 ZNF573 SLC16A6 ATP5MC3 RPA3 DUSP4 DBF4 NMNAT2 CLDN7 SLC37A1 TMEM8B RAN COX8A HYAL3 DPP8 UBE2C LRRTM4 AEN TIFAB MRPS24 VASH1 MLF2 RPL12 CENPF DR1 CYP3A5 BUB1 BOLA3 APOL4 DOT1L WSB1 PITPNM2 FKBP2 DGKH ZC3H12A DNAJC16 SMCO4 HIVEP1 E2F4 C2 CFL2 LY6G6F-LY6G6D OLFM4 CAVIN2 SLC35C1 PLOD2 NDFIP1 NDUFB9 SCIMP CLU LSP1 NME2 KCNJ10 UQCRQ PTCRA SAP30BP UBA7 CD84 GPX1 MOB3C GAREM1 MIEF1 TOM1 KXD1 GCNT1 RPSA OLR1 BACH2 GLDN TLN1 KCNN3 SYNM C19orf53 OXTR VANGL1 PDLIM1 CCDC124 TRIP11 UBALD2 ITGB3 PHF10 TGOLN2 PRKAR2B KMT2A WTAP RPL8 KRTCAP2 ITGA5 PF4V1 TRMT1 RNF111 FLNA MYB NDUFB1 FAM78A CARF PPBP ARHGAP10 P2RY6 ARPC4-TTLL3 NPIPB4 FBLN5 CTSE MARCHF1 PLXNC1 ATP5IF1 UXT TC2N ZNF792 ADAM8 NACA TGIF1 SPATA13 RPS15A APC SLC49A4 SRSF2 PPIF ST6GALNAC3 AGAP9 FCGR3A RPL13A MOB1A DDI2 ABLIM3 PBLD RAB39A ATP5F1D SUCNR1 USP33 TOM1L1 RPS5 PUF60 BCL7B EPG5 PNMA1 FYB1 CA1 QSOX1 CAMP MINDY1 DDB2 SOCS1 GP1BB FANCA PLAAT4 RPS10 SETBP1 TP53BP2 FCHO2 SMARCA2 ABHD10 ADCY7 VMA12 AURKA GALNT10 RPS23 FBL FCGRT H2BC4 GNA12 TMA7 DCXR JOSD1 TMA7B TPM1 TRIB3 NDUFAF2 FLOT2 IRAG1 HDGF PXK CSTA ITGA7 HAUS8 SERPINB2 MTERF1 TMT1A SIGLEC16 GIMAP1 GARS1 OR2B11 DHX9 ENDOD1 AK6 PRDM8 GPCPD1 RPL13 SLCO4C1 HSPA6 NAB1 PRKX NT5C3A ETS2 SLC9D1 ZFAND4 RPL7A PDGFB FMNL2 TBX19 SNX6 SPX PCYT1B ERI3 SART1 DNAAF1 SLC17A9 VSIG1 RPS27A RPS11 CTDSP1 C1orf122 TMEM205 ICOSLG GNPDA1 TOP2A NUDT16 RBKS MT1F AQP9 RYR2 CD40 BAG4 RPS16 L3MBTL4 POLK DMXL1 GTF2A1 ZBED6 S100P ZNF319 BASP1 RPL39 CTNNBL1 SPARC P2RX7 DYRK2 EMC4 CDK1 PHLDA1 STX4 APOM C4BPB CD14 ABCA3 WDR37 MZT2A MATCAP2 N4BP2L1 CREB3L1 CDKN3 CLCF1 GBP5 VPREB1 DDX54 MYO18A RPS6KC1 TIMM17B YES1 EMP1 FBXO34 LINS1 ARHGDIA HLA-DOA EPC1 ANKRD13A EBF1 NOTCH2 CDK5RAP1 TSC22D3 EHD3 PLEKHH3 GPR84 ARMC5 MEIKIN ADRM1 HNRNPA1 OSM KALRN PRR5L GMEB1 LOC124904411 LAT NUP88 THBS1 SAMSN1 SETD1B ARFGEF1 CTDSPL HMCES BHLHE40 AURKB RPL21 METTL26 A4GALT HSP90B1 RGS6 TMEM220 GPX3 DNTT VSTM1 CCDC200 KCNH2 ZNF302 MTURN ANXA11 HHEX BEAN1 AREG GP1BA KCTD12 UBXN1 TRAFD1 KLF2 CCR3 RPS6KA2 EDF1 RPLP2 ULK2 APOL6 CPLANE2 TSPAN2 ARL4C UIMC1 MYEOV SLC10A3 TRANK1 IFIH1 NYNRIN MAMLD1 ECH1 DDAH2 CALHM6 SLCO4A1 CREBL2 DKC1 MMP8 RPL22 ADCY6 GADD45GIP1 SGTA ESAM GNL2 RPS27 HNRNPA3 NFE2L1 GIPC3 EZR MAPK6 PLAC8 DDRGK1 UBN2 HJURP KRT10 CMTM8 PRRT2 GPR183 COX4I1 PARP9 EPHB1 AQP10 PSRC1 SUV39H1 GPX7 ZNF619 COBLL1 PCSK6 PARD3 DENND4A LARP7 SRCAP UBAP1 ETV7 SERPING1 BCL2L15 ALMS1 C3orf52 SH2D1B FCGR3B LARP4B SLC7A11 ARHGAP18 ATP5PO EPS15L1 ATP9A RETREG3 BTN3A3 AKR1C3 TLR8 HIP1 INCA1 CRLF2 PIM3 CHRAC1 FBXO5 ARHGAP6 DDX27 NFE2L2 OTOF PIKFYVE KLHDC8B SDC3 ZNF343 HAPLN3 PHF1 SMAD7 THBD SPAG5 SNTB2 ZNF160 CPNE5 APOL1 ZNF764 NSMCE1 ATF7IP HTT CELF1 PAFAH1B3 ZNF366 ZNF267 IFNAR2-IL10RB IVNS1ABP TPT1 PDCD1LG2 TRMO MDH2 PSMA4 LPGAT1 LRP12 COL3A1 ELAVL4 MIGA1 FAR1 PTGS1 RUVBL2 LGALS3 RPS14 BATF2 PARP3 VEGFC MSC H2BC18 ASTL PDK4 VCPIP1 ZBTB34 SCAMP5 CYP4F3 ABAT ARRDC4 ILF2 ZYG11B NCAPG CGAS IFRD2 DLGAP5 GNAI3 FZD2 INHBA ADGRE5 CMTR1 FBXO7 RAPH1 SMARCB1 KCTD7 SNAI3 DKK2 JCAD NFIB NINJ1 NUDT5 TFDP2 SPART DOCK4 RPL7 DLGAP3 ANAPC15 PI4K2A SRPK3 MYC APOBEC3G WDFY1 PPP1R14B MACO1 IL1R2 CHRNE ATP6V1F LARP1B KIF20A TNFRSF12A ATG2B NAALAD2 RPL3 BTN3A1 TMEM87B TRIM69 SCFD1 IFITM1 ZBTB37 TESC IRF2 ACP2 FAM222B EXOC3L1 NDUFA11 BST1 ALPL RPL17 NDRG1 HMGB3 SNU13 ANPEP PAQR8 SLC8A1 RARG CHST2 HSD17B10 FNTB CR1 DNM3 ANKRD18A FBXO41 CCRL2 RTP4 DMTF1 SELENOS INSIG1 H2AC6 CEACAM8 APOL3 SORT1 ZNF512 SLC25A16 DLG3 SLC35E4 IGFBP5 ADCY3 STAT2 IKZF4 ACADVL MEI1 SLC36A1 CCNA2 PALM SNRPB UBA52 NNAT TNFRSF21 KIF2A BMI1 ZMYM3 SUB1 SAPCD2 SGSM2 TYW2 ZNF331 PGLYRP1 KREMEN1 MYL9 RPL10A RIC1 PSMC1 C21orf91 MCM2 GFPT1 UCN2 ANAPC11 DENND4C NME1 CHIT1 RNF208 RNASEL WASHC2C IKZF1 CPSF1 BLM PRMT1 SDC2 CNOT7 PRUNE1 TMEM229B TMEM14C SLC25A29 WDFY4 UBL7 FBXO6 TNIP1 ENKUR TMEM60 SLX9 SLAMF8 ATAD3A RPL5 SNRPA1 TMEM273 PARP6 PABPN1 MCEMP1 USE1 U2AF1 FBLN2 TRAF2 SNX7 LARP1 MAGOH COL24A1 CD274 CD226 AP5M1 MYO7B GSTM1 SEC61B DDX60 GK5 CHMP1B PUM1 LIPN MAP3K8 GAPDH NHSL3 MRPL47 SSR4 TIMM50 ID3 BBS10 SLC24A3 KIF15 STX8 IL36R EEF1G TXNL4B SEC14L5 HMMR NAT9 SLC45A4 SNRPD3 CALHM5 VPS39 STEAP3 SGF29 MDC1 SMAD6 SSR2 SESN1 RTF2 SLC45A3 PADI4 SERPINB9 BTG1 TROAP VMAC KIF11 MPC2 IL23A IFIT5 RPS18 LANCL2 ZNF578 NQO1 LCN2 ASAP2 TTF2 MRPL37 PPA1 PPT2 RPL11 ATP10D POLR3D LSM5 IL21R MYLK LAP3 CHMP4B GTPBP4 MB21D2 CABP5 PGLS PLCXD2 TGFB1I1 BLTP2 FPR1 KAZN PFDN1 AMIGO2 PRC1 PPIA TEP1 ERP29 CIBAR1 SPRED2 TMEM120A AKAP10 ZFP36L2 CDC6 IL27 ACRBP PPIL4 CLDN5 TNFAIP6 EIF6 THUMPD1 ANXA2 SELP BRD3OS GTPBP6 PHACTR1 GCSAML CFP TP53TG3C RNF152 IGF2BP3 CDYL2 SYT15 ARHGAP25 SLC22A4 CDCA8 NAV1 SLC25A30 ARMCX3 TESPA1 FMR1 YBX2 PLAU DTYMK MPST BTN2A2 KPNA3 VEGFA OAS1 TMCC3 FCGR1A ST13 MPIG6B TIMP1 RPL37 GYPB GIMAP5 PUDP GBP3 PEX26 HOXA1 PRDX2 RPS20 PSME2 ADAP1 MRPL53 EMILIN1 DYNLRB1 VAPA SLC25A5 RPL18A CMTM5 TRPV4 NCOA7 GPR155 MYCT1 TAP2 CABLES1 PSTPIP2 TIGD1 MCM10 MYO15B WASF3 CDS1 SLC12A9 KIF4A GNG11 CYB561 HERC3 PUM3 ARMCX1 CLCN3 CXCL10 VEPH1 TEF PSMC4 S100A12 RUFY4 NHSL2 PNPLA1 ZNF844 GMFG JAM3 PLCXD1 HSPA9 TAP1 RNF169 SLC25A39 RTL10 RASD2 COX6B1 HMGA1 RPS21 LMNB1 CDCA4 OXSR1 GUCY1B1 CCNB1IP1 JAK3 CYC1 RPLP0 SNRPD1 WASF2 XKR8 CUTA NRN1 C3orf38 ATP13A3 CALB1 SLC35D1 F3 CCDC6 KLHL42 ADAMTSL4 SNX11 TFDP1 HEMGN PF4 NOP53 BUB1B PSENEN NR1H3 RPS2 SDS GABPB1 MAPK14 DCTN2 VWA3B RB1 ZNF697 CRISP3 KAZALD1 ARHGAP27 ALDH3A2 CD300LB TRDMT1 NIBAN1 SHB RHOBTB3 ARHGEF3 TUBB TNF PIF1 PTGES LANCL3 ATF4 NGFR ADRA2A IRAK1 TYROBP TCN2 MIDEAS PKMYT1 TOP1MT RPS15 CLEC1B EHD4 PARP12 VPS28 QSER1 LOC400499 EIF2D ADK CFAP161 MCF2L DBP PFKFB2 CCR2 XBP1 MYH10 SP140L PI3 FAM178B LGALS1 FAU NOMO3 C1QA ZNF398 SLC25A36 C1QB STMN1 CARS2 VPS26A GP9 AXIN1 RAB8A ZNF333 DHCR7 CENPA IL31RA SEMA4G TSPO2 KIF22 RPS24 GP5 SRP14 PTPN7 SORL1 CCDC86 DYNC2I2 TMPRSS5 EMB LMTK2 CMC2 TOMM40L TECR CDA SAMD14 FTH1 COL10A1 PPAN TLR1 SDC4 RERE SNPH TAF1D AZIN1 RABGEF1 MAP3K3 CHCHD2 C12orf75 BGN EFHC2 PLA2G4C CRIM1 GP6 FRMD3 NLRP3 STX16 PLEKHO1 GORASP1 BEX3 RGS18 PDPK1 ELOF1 LIPH DOK6 SH3BGRL2 NDUFB4 NEXN NDST1 PLCD3 KIF1C RAMP3 FXYD5 NFAT5 RAB20 NHERF1 UBE2L6 MGLL ARK2N GALR2 BMP6 DDX43 DEPDC1 FERRY3 RPL28 AFF1 CXCL9 TACSTD2 TRIR TNFSF10 HMBS SEMA4B PRRT4 RPL31 CSF2RB TNFSF8 JADE2 PPP1R7 FKBP14 HMGB1 KLHL11 PFKFB4 IDH3G TNFRSF6B MEX3D VIRMA FEN1 NR1D1 METRNL GOLPH3L MCRIP2 PTMS TRIM35 EGFL8 PARP10 SPAG9 IL1A CCDC34 UBFD1 TMEM121B XRCC6 MAPK12 EHD1 USP36 UBL5 ZNF594 RHOB CKAP4 LHX4 C1orf116 XAF1 GMEB2 STK32B OLA1 RBM33 SLC7A6OS ATAD3C IFITM10 SFT2D2 BIRC5 RPL32 ENC1 GBP1 ING3 NECAP2 TSPAN18 SPNS3 EIPR1 TPRG1 RACK1 IFIT2 PLK1 MAP4K4 RCN1 IL1B RILPL2 MFGE8 THOC1 PTPRO MIOS H2AZ2 PQBP1 HOOK1 HSD3B7 GJA4 SLAMF7 MIF VPS26C NKRF TRIM14 RPL30 SLC16A3 IL1R1 SEC31A FBXO31 TLCD3A SLC35D3 MEIS1 CIPC TP53INP1 EEF2 SP110 SFT2D3 CDCA3 SERPINB8 CREB5 SFXN3 ASPHD2 KAT6A RPL10 CABP4 HCST LRRC51 BTN3A2 YBX1 WASHC4 ZSCAN30 CYCS GPBAR1 RHOBTB1 PDE4B EIF3C CCNH SLC68A1 PDGFA MEGF11 NOP58 RANBP1 BRDT BMAL2 RELA CCDC88A ZNF598 BABAM2 FAM111A DTL CASP5 AP4E1 WDR43 CPNE1 AURKAIP1 STX1A RPL23 RPS29 NRARP SLC6A4 EIF3I CDCA2 SPOCD1 BLVRB RPL36AL MGAM2 PPIH TMEM40 DAPP1 ID2 CYBA EIF2A GULP1 DGLUCY SMAP2 STARD4 RPL29 PIN1 COPS9 SMTNL1 CXCR2 SYNJ2 MYOF DOP1A NIBAN2 CTDSP2 PRKAB2 ANKFY1 RPL34 MMD NRM ZNF322 FLVCR2 USP14 B4GALT1 USP11 ATP5MC2 MELTF DENND2C PIMREG RNF207 UFC1 IL12RB1 TRAF3IP2 JPH4 PDE3A PLD1 FLT1 ZNF224 GIMAP8 RAD23A CSNK1G3 ETV3 CDC20 COMMD6 MIB2 AZIN2 BCL7A SLC6A12 TLR7 MKI67 MYT1 NDEL1 NABP1 SERPINB10 ATP6V1B2 IL17RA FOXN2 BPI NFKBID PTTG1 RETREG1 GUCY1A1 MTMR4 TMEM63A RIGI BEX1 IMPDH2 HBE1 DSC2 MAP1A IGFBP7 RALY HES1 PEMT RPL41 BTF3 SMIM14 DPYSL2 ZNF646 SELENOK WASF1 SMARCA5 ABHD2 LIN7A ZC2HC1C ADAR ATP1B3 TRIM10 CLIC2 POMGNT2 EEPD1 SLC7A1 HNRNPDL TLDC2 C10orf105 STAT1 TDP1 FCER1A RPL23A PDHA1 CDC14B LGALS3BP RPL38 TLE1 CENPC GNAZ PARP14 ISL2 JRK GPR55 SRGN CAPZA2 F2R EPX TNFSF4 EMP3 CHST11 GMDS C2CD2L ITGB5 MN1 FAAH RGS3 IL18BP ODF2L SRRM1 IDO1 MGST3 ZNF395 KIF2C SLC11A1 CROCC2 C1orf52 IGF2R BANF1 TWSG1 LAMB3 ZNF217 NPIPA7 BEND2 LRRC32 ATP2B1 GNG5 PRXL2A TMEM268 SLC67A2 MALT1 GINS3 FSTL1 APOBEC3D WARS1 KLHL6 SYAP1 RDH11 MTHFD1L CACNA1A FGD2 CCND2 ZSWIM9 RPS13 CALM3 MPZL2 MAD2L2 H2AC11 IRAK2 TTK ITGAD NIPAL2 SRSF3 ZNF787 PDXK NOP2 MGP FIZ1 ZMAT3 NAPB NDUFS8 HAS1 RALB LIPM CBL ARHGAP21 CST6 IRAG2 SMARCA4 OCLN EIF3F ACKR3 NFKBIA BRD3 SYN1 RAC1 SPC24 ASMTL SNX19 SH3BP4 CCNG2 PGRMC1 ACBD6 DHX34 RPL19 PSME4 NUF2 PDCD5 CDCA7 CDKL1 ZSCAN29 DDIT4 MND1 LIAT1 MRPS15 GAD1 STRAP JMJD1C MAST4 NEDD9 CENPE KIFC1 RPL24 ILF3 RNH1 DICER1 CIITA SLC46A3 ECSIT KLF1 SRRT MFAP4 ST3GAL5 NDUFB10 RAP2A CYB561D1 REX1BD ABHD14A GNS SCN1B ZNF350 SEMA3F ADD2 MARCHF2 PTPN13 MAP2K2 FGF2 EEF1B2 ECI1 GRAP2 SPRY2 FAM20A VEGFB PEAR1 H2BC11 AGO1 INKA1 ZDHHC18 ITGA2 PTRHD1 MIX23 TBKBP1 GOPC CEBPA SERPINB1 GADD45B HAUS2 IFIT3 GALM CHD1 RNF44 MMRN1 SECTM1 TSPAN9 ARRB1 CSK EOLA2 FKBP9 ABI3 TCN1 PLAUR RPS12 INPP4A CCNB1 KMO CASTOR1 STAT5A SPC25 HSPA4 PLXNA4 HSP90AB1 NRP1 CTTN PKLR LPIN2 TDRD9 PHLDB3 PLXNB3 TMEM150B TBC1D16 RPGR RPS3 CASP9 ADORA2B VWF CNOT6L ABHD5 HYI UBE2T AUP1 WDR86 SMCR8 TRIM56 GYPA RPS7 VAMP5 CASP7 GBP4 TRPC6 ZNF587B STRBP ZNF511 SRA1 CASK RGS2 GAR1 CKAP2L DNAJB5 NUSAP1 CYTH3 GPR132 ANKRD36B UPP1 LPCAT1 CHAC2 SPTBN2 PPIB PRR14L TREML1 ITPR2 ALPK1 SLC25A6 RBP7 ERLIN2 MDN1 SLC2A3 SPIB TWF1 MAGED4B CCDC167 TXNDC11 CKS1B IGLL1 LYPD3 CDKN1A GRHPR ITGA2B AFAP1L2 RBFA CLEC2L ICAM3 KLHDC7B EPSTI1 IL2RG CATSPER1 SLC38A5 LTF CXCL16 RFLNB TUBA8 TNIK RAD9A CPNE2 CNIH3 CYP2U1 RPL36 SAMD9 GRHL1 EIF2AK3 MYPOP PEX11A HMGN5 GOLGA8A SEC13 ZNF436 TUBB6 ENPP2 TTC9C PTPRE CMTM1 CHTF18 TENT5A PPRC1 CROT SERPINE1 SMDT1 SOCS3 MYCL ZNF570 SLC2A4RG NOMO1 FAM174C SAE1 SNAPC1 LYPD5 NCAPH TAMALIN RANBP6 BCL2A1 RETN COL5A1 PRKG1 MPHOSPH6 PLPPR2 UROD GGH RBBP5 CD83 MAP3K1 GIMAP7 TRIM22 SLC20A1 TRMT6 CAPG PLXNA3 GNAO1 CXCL2 SAMD9L ESPL1 LAPTM4B TRIM71 CCDC9 TPX2 RIPOR2 SLC46A1 HAMP FOSL2 LIF GPS2 KEL KIFC3 NCAPG2 NDUFAF5 SLC8A3 NPEPPS RPL14 FBXL4 PMF1 CD55 ENO1 RNF213 ATG10 COXFA4L3 H3C4 L3MBTL1 HORMAD1 UBE4A FXYD2 CCL7 BAZ2A CHCT1 REXO1 ZNF106 POMK PKHD1L1 PPARGC1B P2RY13 SIGLEC10 RNF38 KIAA0513 PDE5A DTX3L PIK3CD CDC25C TULP2 UBE2Z BCL2 TMEM106A INPP1 RPF2 LOXL1 TCF7L2 ERGIC3 CYREN USP6NL DCTN3 MELK SNX14 ORC1 BIN3 MFAP3L IL15RA MGA ADGRL1 SNRPE CDK11B BCL3 RPN2 TBC1D2B PROS1 TJP2 MCM7 CTNS TFEC NLK P2RY14 RNF125 SLC25A23 ABHD17C FGD4 EIF4EBP1 KCNN4 TRH BCL9L SEC62 ELOVL7 TCF3 BAG6 YJU2 RHOU MAP4K1 CATIP

Column: 277_2023_5284_MOESM7_ESM.csv--geneName
Caption: shown in Fig. 2B. A total of 2,236 genes are differentially expressed, of which **1**  The upregulated and downregulated genes in PV compared to NBM. (CSV 686 kb)
Genes (1871): CATSPER1 NAB1 MATCAP2 OLFM4 SIGLEC16 CLCN3 ADGRL1 TMEM205 ZMAT3 MT1F GINS3 NEGR1 LGALS3 VSIG1 RAB27B ZNF792 GP1BA AGO2 NDRG1 RGS3 BAG4 TRMT6 SEMA3F SRPK3 POLR3D GUCY1A1 ZNF570 EOLA2 PDXK NR1D1 RHOB CYB561 ADRM1 RIPOR2 PPBP RPL26 S100P HOXA1 CDCA4 MFGE8 MAP3K8 NDUFA11 HNRNPDL SLC25A29 GUCY1B1 SACS MRPS15 DDIT4 GNG11 RPL37 DDI2 MT-ND6 MRPL37 NLK TXNL4B RARG IL15RA LARP1 IL36R SMTNL1 SORL1 CES1 MFAP3L RPS24 DLGAP3 GPX1 FANCA NUDT5 DDHD1 ATP5F1D RPS13 PTTG1 LRRTM4 TPRG1 CYC1 GTPBP4 GIMAP2 SRCAP SEPTIN5 RPS5 OSM COL3A1 MB21D2 ZNF395 ARHGAP10 TAMALIN SLC46A3 FAM78A IKZF1 CCR3 CSNK1G3 C10orf105 VPS26A PKLR XRCC6 PRR5L TFEC BMAL2 NOTCH2 GIMAP8 MTHFD1L MOSPD2 PCYT1B AURKB AMIGO2 TRIB3 BPI TACSTD2 NBPF12 TRIP11 GGH JAK3 IGFBP7 PFDN1 C1QB CDS1 GRHPR FBXO41 TMEM14C HSPA9 PI4K2A PSMC3 EMC4 TNFSF8 SPC25 PHF10 ARMC5 MCM10 TNF ANXA2 SORT1 FOSL2 PSENEN THBS1 PEAR1 NR1H3 RETREG3 MSC HDGF RPL18A STMN1 NIBAN1 H2AC11 TDP1 INCA1 RAG1 PNPLA1 TAP1 KALRN NABP1 DDX41 CREBL2 CHRNE HSP90AB1 OAS1 ASPHD2 PPP4R2 EIF4EBP1 NACA SLC25A39 RNH1 RPL6 APOBEC3G TREM1 SAE1 MAPK6 LAP3 TWF1 TP53BP2 HES1 RPS3 NDST1 IDH3G CCND2 RPLP2 YES1 SLC6A4 ARRDC4 APOM RPS6KA2 ESPL1 SLC22A4 MPC2 THOC1 IL2RG SEC13 H4C14 HIP1 EDF1 SGSM2 TROAP TOMM22 MCM2 SMAD7 TMEM185A C19orf53 TPM1 L3MBTL4 CHD1 AURKAIP1 DOT1L MEIS1 HMGB1 NDUFB4 ZSCAN30 SLC9D1 APOL1 COPS9 CLEC5A SECTM1 SEC61B AFAP1L2 C2CD2L SLC37A1 ADK PDE5A ABHD17C ARHGAP6 H2AC19 RNF207 RAB39A EXOC3L2 APOBEC3D MMP8 CLMB LIPH HSP90B1 DDX54 IPO8 BGN MMP9 DGLUCY NEK2 SMAD6 PFKFB2 TFAM ARHGAP27 BTN3A1 FAM20A CLU ZNF578 NCAPG2 OTOF NHERF1 PRR33 GP5 CXCL10 SF3B1 UAP1 EPSTI1 CLDN7 ARK2N SLC11A1 NFIB TRH HLA-DPA1 GP1BB VMA12 ABAT NFAT5 FGF2 DKK2 PLCD3 IFIT5 GIMAP5 CTSE EIF6 KIF22 ARFGEF1 KAT6A SUCNR1 NPIPB4 SLF2 TIMM17B BLTP2 CA1 UBL7 TMEM106A TNFSF10 DDX27 MRPS24 PDCD1LG2 DBF4 PDK4 CYP2U1 ALDH3A2 METRNL ZDHHC14 CCL3 TLR7 ITGA2 IL27 GNS RBPMS2 VSTM1 RPN2 HIVEP2 ASTL ANPEP DDX43 RPS2 KIFC3 VWF PI3 CFH LYPD3 SACK1G CHTF18 SDC3 PDZD2 INTS6L LYPD5 KLHL11 EEF1B2 ELAVL4 NPIPA7 RPL31 ID2 F2RL3 RILPL2 KAZN CST6 PTPN13 MAPK12 ZNF436 NUF2 ATP1B3 TLN1 CCDC34 STAT5A GPR183 RBM33 GADD45B PRRT2 DNAJB5 ORC1 UROD MYPOP PTPN7 SP140L SNRPA1 ARHGAP24 FAR1 SMCO4 PLAUR TMEM87B MIB2 ATP5MC2 CALHM5 HSD17B10 CCNB2 SP110 TEF PROS1 IRAK1 LMTK2 ZMYM3 NAT9 ZBTB37 IRAG1 DAPP1 NCOA7 COBLL1 RPL19 RPL8 PKMYT1 PF4V1 RALY ZBTB34 USP14 IL1A TC2N CRISP3 STARD4 HIGD2A UPP1 JADE2 TAP2 SEMA4G HAUS8 ALOX12 RPS23 BHLHE40 RTL10 LANCL3 CCNG2 SRRM1 GK5 MPST RUFY4 COX6B1 CFP CDK1 LAPTM4B CENPH HTT TMPRSS5 OXSR1 RPA3 SLC7A1 SPRY2 SERPINB2 RHOBTB3 BOLA3 UBAP2 ATP5MC3 LMNB1 C3orf52 CALM3 GOLGA8A CTDSP2 DGKA TRMO IRAK2 DLGAP5 MALT1 IRF2 CD14 SNX14 GULP1 SNRPD3 AKAP19 NME1 GALM ARG1 SH3BP5 RBP7 CENPE NUP88 EMP1 SCN1B SEPTIN4 FYB1 LSM5 RPS14 PSME4 LIF MYH10 NKRF CRLF2 SLC67A2 NSMCE1 ING3 VMAC RNF38 PARP9 IFIH1 CIBAR1 TLE3 FEN1 DOCK4 SLC20A1 CPNE5 TLDC2 CCL7 RPS27A IGLL1 DTL RPL23 MCF2L CMTM1 SPX PITPNM2 DYNLRB1 KMO TIMP1 DR1 UCN2 RPL22 SLC35D1 RPL7A GSTM1 CD226 TOMM40L CMTM5 SPATA13 ARID5A TMEM121B EEIG2 MIEF1 CDCA2 CDK11B TRIM71 GAREM1 ADORA2A ADCY7 MAD2L2 FXYD6 RPL24 MARCHF2 TNFRSF12A UBE2C TMEM140 MGP LILRB1 ZNF175 SLC8A1 TBC1D7 SERPINB1 TNFRSF6B RPL10 STRAP CCDC86 RABGEF1 ASAP2 TNIP1 TTK RHOBTB1 GJB2 TCF3 ASPM SPARC DDB2 ATP10D PARP12 AUP1 RAB8A CDC20 MCM7 KIF11 AKR1C3 GMEB1 TAF9 PPARGC1B FCHO2 LTF CLDN5 KCTD21 SPNS3 CGAS SOD2 ADRA2A CLEC1B KIF4A ADAM8 ZDHHC18 HOOK1 RPS15 INPP4A HSD3B7 PFKFB4 IFITM10 GNA12 JRK PLK1 AIM2 ZSWIM9 RNF111 HHEX PPIL4 SRA1 CMTR1 RPS21 FCER1A ENPP2 RAB10 STEAP3 CHCT1 RNF213 VANGL1 TRIM10 ZNF160 GRAP2 PAQR8 TUBB1 JAM3 TOP2A ATG10 SH2D1B GTF2A1 PXK TRMT1 SYNJ2 SPAG9 VIRMA NDEL1 ZCCHC3 SLC36A1 NATD1 BRD3 TSPO2 TCEAL3 DYRK2 PLAC8 GNA15 RPL32 YPEL2 TNFRSF21 ZSCAN29 GIMAP1 VCPIP1 RPS12 RETN VEGFC CDC14B USP6NL AKAP10 ATP5PO RPL23A C1orf52 CRIM1 THBD NDUFAF2 RHOU TGM2 MSRB2 DTYMK LARP7 CHAC2 TOP1MT BUB1B CDC6 SOCS3 SLAMF8 NT5C3A AURKA GPR132 SCAMP5 ABCA3 GABPB1 ADAM28 SLC25A5 IL23A ZNF787 MAP4K4 TLR1 CDK5RAP1 GP6 CYP4F3 ZNF333 PF4 DDX21 TLR6 ADAP1 CAPZA2 ANKRD22 IL1B GNPDA1 CXCL16 YJU2 MDN1 GMFG NDUFB10 E2F4 HLA-DOA GRIN3A NNAT RANBP1 HMGB3 EBF1 FTH1 MYC PLD1 VPS26C GTPBP6 PLEKHH3 IL21R KIF13A ACP2 ELOF1 SLC25A16 FBLN2 RTF2 BCL7A BCL9L BATF2 VEGFB SRP14 ZNF844 EHD1 KCTD13 RAD9A UBA52 CASP5 ZNF331 KCNN4 F2R USP36 DYNC2I2 TBX19 ATG2B EIPR1 RPS16 CASP7 PTCRA C21orf91 VPS28 CENPF PIK3CD SAMD9L HSPA4 SERPINB8 APOL4 ARHGDIA PHLDA1 MSRA RPS10 VRK1 BUB1 FAM50A SH3BGRL2 AFF1 SLC25A36 TDRD9 IL12RB1 CCL4L2 ZNF697 GYPB RPL21 TMCC3 NRN1 KLHL6 BEX1 RETREG1 SLC35E4 PLXNC1 FNTB AZIN1 MIOS CCNB1 SLC16A3 ANKRD36B TPT1 ENC1 MTMR4 CLEC4E COX4I1 PRKAR2B C1orf122 LTB4R2 GPAT2 FBXO5 DNAJC16 BEND2 CCNH MAGOH ITGA5 JMJD1C RAMP3 SFT2D3 RRP15 NCF1 TCF7L2 TTF2 PAFAH1B3 GYPC SYNM ST13 NQO1 BABAM2 TRIM56 KMT2A GCSAML CCL5 H3C10 DOP1A KIF2A TLCD3A ISL2 PLOD2 CKAP4 ALPK1 SFT2D2 PRMT1 SEC31A KIF20A SUV39H1 KLHL42 LTBP1 BTN3A3 IFIT2 SNX11 ATP6V1F ZYG11B CNOT6L ERGIC3 PLXNA3 SNRPD2 RPS20 ARPP21 ATF4 JOSD1 PTP4A1 MACO1 CD300LB NIBAN2 TMEM120A DENND4A TSPAN18 PRDX2 ST6GALNAC3 EIF2D CD38 KCNN3 INSIG1 LIN7A INHBA RBFA SLC2A3 MAP1S GPR55 H2AZ2 VAMP5 TNIK SDC4 DDRGK1 SLC7A6OS SNRPD1 RNF125 PALM LSM3 NAPB RPGR WASF2 SSR4 RPL12 TESC RPS11 MFAP4 TRIR BTN3A2 TLR9 ZNF587B CMTM8 CPNE1 HAS1 PAQR9 HYAL3 FSTL1 KEL NRARP RPL39 IL1R1 SLC7A11 PARP10 APOL3 CACNA1A CABLES1 DPP8 XKR8 XBP1 HEMGN PALM2AKAP2 SLC2A4RG GFPT1 PMF1 PPAN SDS MDH2 SLC45A4 MOB3C CDCA7 DOK6 MEX3D ZNF217 OLR1 COL5A1 TMEM60 CIITA BIN3 PARP14 KLHDC7B TMEM220 DCTN2 GOLPH3L PRRT4 PRC1 CD55 LCN2 ATP2B1 DUSP7 FCGR3B BMP6 CHRAC1 CELF1 IL17RA SMARCB1 C1orf116 TJP2 HYI HMGN5 SESN1 ITGB3 ACRBP PEMT USP33 TTC9C ROM1 BEAN1 PARP11 ZNF511 PSMC1 PSMC4 SYN1 SLC46A1 IFITM1 RPL36 RAB20 UBL5 SMDT1 KIAA0040 WSB1 H2AC8 PDPK1 SRSF3 B4GALT1 KRTCAP2 RPL37A ODF2L EEF1G PGLS ID3 POLK TMEM8B ELOVL7 ARHGAP18 METTL26 TMEM164 SH3TC1 ALG10B ABI3 CXCR2 RYR2 SLC35C1 MDC1 CTTN PEX26 KCTD14 IQCJ-SCHIP1 DPYSL2 MAPK14 ENO1 RPL11 SSR2 SMAP2 BCL2 DHRS9 RNF169 CDC25C POLR2L MYB CARMIL1 CCL3L1 CXCL5 ZNF445 VPREB1 PDHA1 UBAP1 SOCS1 RAC1 RPL28 ATAD3C SLC15A4 SLC7A5 ME1 PDGFA AGO1 GYPA ZNF594 PRR14L ATP9A TLR8 RPL18 ITGAD TIGD1 TFDP1 CDKN3 PLXNB3 EZR TRIM69 ECI1 EGF CFB U2AF1 DKK1 SUB1 RGS6 RPS29 PDE4B ZBED6 NDFIP1 KXD1 TMX4 GOPC PRKAB2 BCL3 RNASEL COXFA4L3 NOMO3 FMR1 CUTA P2RX7 HAPLN3 CCDC6 VAPA PIKFYVE WASHC2C MIDEAS TNFAIP6 PIF1 C3orf38 MT-CO2 PRKAR1A PHLDB3 LGALS3BP EPG5 VPS39 TESPA1 RANBP6 RUVBL2 CYP4F22 BRDT CTNNBL1 NYNRIN RAPH1 ZNF322 PIMREG AVPI1 C1QA COMMD9 FARSB WDR43 UXT MCEMP1 SLX9 DCTN3 REXO1 TRPV4 MGA CR1 FPR1 STS MRPL53 THUMPD1 MKI67 MIGA1 FAM174C FKBP14 KRT10 HBE1 CSF2RB FERRY3 EHD3 CDKL1 MAPK7 CTDSP1 HMBS NFKBIA DENND4C CNOT7 LRP12 ARHGAP21 MMRN1 ADORA2B NDUFB1 SNX19 CHMP4B MT-ND3 ITGA7 EIF2AK3 LGALS8 TOM1L1 KIF2C TP53TG3C ZNF764 RPL13 DEPDC1 RBBP5 F3 RIGI P2RY14 RPL41 RPLP0 BAZ2A BTBD6 VEPH1 ANKRD18A ITGA2B WDFY1 POMK ETS2 MYT1 EPC1 SMARCA4 GBP5 SERPING1 GMDS DTWD1 PIN1 PSMG1 MYOF CC2D1B ATP5IF1 CENPC SLC8A3 NRM FCGR3A GPSM1 ANP32B TYW2 INKA1 NFE2L1 ANAPC11 GIMAP7 TYROBP ARMCX1 SMARCA5 AEN DDX10 KLF2 RERE MAP1A ECH1 ASMTL POLI FXYD5 PQBP1 IGF2BP3 CSK TRPC6 IFI27 SNU13 STX16 CARF KIF1C MGST3 TMEM229B FGD4 ANXA11 PHACTR1 DGKH SLC25A23 ARF1 RB1 H2BC21 SPAG5 FMNL2 CYTH3 PADI4 MT-ND1 SIAE PUDP TMEM273 LGALS1 RALB HMCES CPLANE2 TULP2 C2 TRIM22 TMEM63A SLC10A3 MYO15B SETD1B KLHDC8B XAF1 NRP1 NEXN FLOT2 DNAAF1 UBR4 RDH11 CASK CDCA3 H2BC11 BTF3 RPL34 GJA4 SLCO4C1 MMD SPRED2 NBPF14 KREMEN1 PDLIM1 RAD23A SNAPC1 PCSK6 SLC17A9 MPIG6B AP5M1 ZNF398 XKR7 CPNE2 ZNF573 RPL5 SNAI3 ZC2HC1C MN1 FBXL4 UBXN1 MARCHF1 EMB CDKN1A LSP1 CDCA8 TSPAN2 RCN1 SYAP1 GNAO1 TLE1 AQP9 CIPC LRRC32 BANF1 MELTF CCL4 KPNA3 HIVEP1 GMEB2 P2RY6 AATF HIF1A MEGF11 PLCXD1 TIMM23 HAUS2 C4BPB CASP9 PPIA LHX4 SPIB DHX9 CFL2 KIFC1 PTMS NUDT16 FAM178B RPS27 PSMA4 SETBP1 PRKX ARPC4-TTLL3 UFC1 NPEPPS ZC3H12A MCRIP2 ANKFY1 DMTF1 COX8A FAM222B ZFP36L2 LARP1B LY6G6F ABHD5 ZNF598 HMGA1 EEF2 GADD45GIP1 ADO RPS6KC1 PLAAT4 CCL4L1 SLC12A9 HM13 PGRMC1 MAP3K14 SCIMP SRGN GNL2 ITGB5 ZNF350 STON2 TGIF1 FBXO7 SELP CHCHD2 ASCL2 A4GALT UBE2T ILF3 PRUNE2 AXIN1 CYREN DLG3 RPL13A GAPDH STX1A RFLNB KCTD7 HJURP BACH2 DDX60 TOM1 CCL3L3 TMA7 SLC25A30 FCGRT GP9 IGF2R ACADVL PPT2 PLCXD2 SIGLEC10 TGFB1I1 OLA1 SYT15 SNTB2 WTAP ANLN H2BC5 SPC24 YBX1 SNX7 LANCL2 RELA ADCY6 BLM PLXNA4 TXNIP STRBP DNAJB12 SERPINB9 DHX34 RAP2A AP4E1 FGD2 TRDMT1 TPX2 MAPK1IP1L SNRPB POMGNT2 DDX56 RPL4 NINJ1 RPL35 MPL PNMA1 TCN1 DICER1 EIF3F SFXN3 ABHD10 ICAM3 KIF15 BCL7B TNFSF4 NBPF11 SLC31A2 FCAR BASP1 SNPH CCRL2 ARMCX3 NGFR RPS3A CCDC167 CATIP ARRB1 GPX7 FBXO31 CXCL2 FLNA MT-CO1 MAGED4B SAMD9 SH3BP4 C12orf75 GNAZ STK32B ILF2 GIMAP6 DKC1 FLT1 TAF1D NEDD9 CNIH3 QSER1 SLA2 HRH2 IMPDH2 CCDC200 PTGS1 CDYL2 PLA2G15 EPHB1 CCDC9 CBL NCAPG KCNJ10 BMI1 NOP58 RBKS PLEKHO1 RGS2 RGP1 BAG6 BIRC5 APC CREB3L1 PTRHD1 SNW1 EMILIN1 CAVIN2 FBXO34 PTPRO PPIH LAT ENDOD1 SRSF2 KCNH2 SELENOS TUBB ADAR EXOC3L1 CCNB1IP1 PKHD1L1 CCNA2 USP11 ZNF319 TRAF3IP2 STX4 PIM3 DCXR MPHOSPH6 TMEM40 RPS7 MT-ND2 PTPRE GAR1 MINDY1 TSPAN14 GORASP1 EPX HORMAD1 GBP4 CLEC2L H4C5 MYLK DNM3 C1QTNF12 NHSL3 LIPM SNRPE CFAP161 COL10A1 NIPAL2 SERPINB10 ALDH1A3 OR2B11 SPOCD1 GNAI3 GABARAPL1 MAP3K3 ADAMTSL4 SLC24A3 TRIM66 TUBA8 RNF19B PRKG1 RACK1 TMT1B EIF3C EEPD1 ABHD2 UQCRQ GALR2 SART1 CHIT1 NOP2 RPSA NECAP2 RPL36A-HNRNPH2 KAZALD1 CCL25 CYCS ZNF343 BLVRB LRTOMT GBP3 IL31RA HCST RAB6B FKBP9 STAT2 FBL DMXL1 SAPCD2 TBKBP1 NAALAD2 CD274 NFE2L2 BCL2L15 GPCPD1 NHSL2 FIZ1 BCL2A1 SEC62 EIF2A CALB1 PBLD MPZL2 ATP13A3 ARHGEF12 LPCAT1 NCAPH PRPS1 TUBB6 ATF7IP BTN2A2 IKZF4 BBS10 GTSE1 CKAP2L VASH1 RTP4 PRDM8 TIMM50 DBT SLC16A6 H2BC18 VIM N4BP2L1 TSC22D3 SNX6 IVNS1ABP UBALD2 LIPN UBE2I INPP1 ZNF512 RPL14 PLA2G4C H2AC18 BRD3OS LARP4B UBA7 MTX3 ICOSLG MYEOV MAST4 CARS2 PSRC1 HSPA6 AIRIM UBN2 AMD1 NLRP3 CHST2 ERI3 MAP2K2 MLF2 OXTR MND1 MZT2A CEACAM8 KLF1 ATAD3A TP53INP1 STAT1 COMMD6 TRAFD1 GPR84 SDC2 SLC68A1 LOXL1 EFHC2 MAP4K1 TMEM150B RPL17 NDUFB9 SOWAHD RBM8A DNHD1 GAD1 RPL7 KCTD12 ZNF619 IL18BP ANAPC15 CROT FBLN5 MARCKSL1 MELK CHST11 SAMSN1 SEC14L5 CCDC88A EPS15L1 RIC1 DUSP4 RASD2 EMP3 PUF60 P2RY12 EGFL8 MT-CYB PLP2 MT-CO3 TENT5A MYL9 NMNAT2 LPGAT1 UIMC1 TREML1 CCR2 HNRNPA1 RPL3 ARHGEF3 CKS1B ENKUR ZNF646 NFKBID NUSAP1 PUM1 ZNF224 CHMP1B RPS17 GNG5 HERC3 TBCK IGFBP5 QSOX1 DHCR7 FAM168A ABLIM3 CYB561D1 CD83 PTGES RGS18 LRP3 UBE2Z MYCT1 TMEM268 CTDSPL RNF152 KIAA0513 CALHM6 PADI6 USE1 EEF1D MIX23 PPARD MTURN LIAT1 TOMM40 RPL36AL UBE2L6 JPH4 PPIB BST1 SLC6A12 MYCL TKTL1 SMIM14 ST3GAL5 UBFD1 CRYBG2 PABPN1 PDGFB RPL38 WARS1 SLCO4A1 SCFD1 NME1-NME2 PPIF MYO18A GCNT1 SERPINE1 RPS18 GPS2 FZD2 SEMA4B DBP SRRT IDO1 SMARCA2 WASHC4 ALMS1 WASF3 VWA3B FKBP2 LPIN2 CMC2 TRIM35 JCAD ACKR3 IRAG2 PRUNE1 MTERF1 CFDP1 CREM OCLN NDUFAF5 SLC35D3 PPA1 RASSF5 SMCR8 NONO IFRD2 TIFAB IER3 TSPAN9 TBC1D16 WDR37 CXCL9 ZFAND4 RPS8 PPP1R7 TRAF2 NOMO1 ERP29 PRXL2A PHF1 SPATA2L IL1R2 CTNS WDR86 IFIT3 PARD3 ETV7 CAPG PUM3 SHB AREG ZNF366 WASF1 RNF44 SLC49A4 CSTA SPTBN2 APOL6 CDA H4C15 NDUFS8 SGTA LINS1 EIF3I RPS15A FAM111A PPRC1 ESAM SLC25A6 ATP5ME CASTOR1 TFDP2 COL24A1 ANKRD13A MEI1 COL9A2 MYO7B DDAH2 H2AC6 GBP1 FAAH SPART ADD2 RYR1 TWSG1 PSTPIP2 PGLYRP1 SLC38A5 TXNDC11 ULK2 ERLIN2 CRIP1 NAB2 SGF29 CCDC124 SLAMF7 NOP53 STX8 ARHGAP25 DSC2 TCF7L1 BTG1 PARP6 ABHD14A TGOLN2 NGLY1 UBXN7 EHD4 ATP6V1B2 MIF SELENOK AQP10 CLIC2 HERC4 RPL30 REX1BD FOXN2 GPR155 ECSIT TECR PARP3 CYBA RPS6 FRMD3 CAMP CENPA ABCC4 FCGR1A SLC45A3 TMT1A PSME2 CD84 GPX3 HMMR VEGFA YBX2 TBC1D2B TACC1 MT-ATP6 LAMB3 AMER1 TEP1 HNRNPA3 L3MBTL1 GALNT10 PGAM4 TRIM14 BEX3 C5AR1 FAU S100A12 ZNF106 WDFY4 MAOB SCYL3 APOL2 FLVCR2 ZNF302 MAP3K1 SAMD14 SAP30BP FXYD2 H3C4 HAMP ETV3 NCKAP1 ITPR2 CYP3A5 FBXO6 MRPL47 CEBPA DTX3L MAMLD1 CCR4 MGLL PLAU ARL4C GRHL1 DNTT CABP5 UBE4A PDCD5 GIPC3 MOB1A CLCF1 CREB5 MT-ATP8 P2RY13 DENND2C RAN GPBAR1 ALPL PDE3A RPL29 CD40 TCN2 PPP1R14B CPSF1 PEX11A ZNF267 CABP4 GLDN RPF2 RNF208 ADCY3 TRANK1 RPL10A NAV1
